Paper: PMC7300082 (part 1 of 3)
Source: Rummagene, which extracts columns of genes from supplementary tables. Genes are given as human symbols even where the study used another organism, and not in the table's order.

Column: 41598_2020_66556_MOESM11_ESM.xlsx-Supplementary_Table_10-JUNB
Caption: Supplementary Table 10
Genes (53): ACAA1, CDH16, STAT1, COL3A1, PCNA, MYC, MX1, VCAN, JAG1, SLC19A1, FDPS, NXF1, PGK1, AMBN, MAPK8, SCP2, F2, C2, ALDH4A1, SHH, AURKA, CASP3, B4GALT1, PAX6, PDHA2, GREB1, FADS1, ALAS2, POLR2H, IL4R, GSR, ABCC8, CYP1A1, PTPRC, CDKN1A, ARCN1, AMY1C, ABCD3, TFF1, CXCL10, TGFBR1, ACTA1, FABP4, AFM, ATF4, ADH7, ACTN1, TJP1, NDUFS3, KLK3, ANGPTL4, ARHGEF2, SOCS2

Column: 41598_2020_66556_MOESM11_ESM.xlsx-Supplementary_Table_10-CXCL2
Caption: Supplementary Table 10
Genes (53): ABCG4, CISH, TNNI2, FAH, CYP51A1, COL5A2, NHERF1, AMELX, CLASP1, KLK2, CTNNB1, SMAD7, PDK1, PROC, CCL2, MRTO4, PIK3R3, TMED10, BTG2, PPOX, RHCG, NEUROD1, CCNA2, LYZL4, UQCRB, CLDN7, ALDOA, POLR2A, ADIPOQ, IL12B, POSTN, ITGA2, CA12, IL6ST, HERPUD1, DDIT4, ABCD3, NFIB, TSSK2, SPTBN2, SLC6A8, C1S, BRCA2, ACAA2, ALDH9A1, PSMD8, PTCH1, AMBN, NOTCH3, ISG15, CASP9, PRDX2, ACOT8

Column: 41598_2020_66556_MOESM11_ESM.xlsx-Supplementary_Table_10-ATF3
Caption: Supplementary Table 10
Genes (54): PIM1, TPD52L1, JAG2, TOP2A, ENO1, C1S, TNP1, NOTCH2, POLR2G, LYZL4, PSMD7, TMEM97, COPB2, FSTL1, COL5A1, MAL, CCP110, MYL1, AMELX, NHERF1, ISL1, ACADL, ALDH18A1, TGFB1, CALR, TXNRD1, BAK1, PARN, APOC4, ACTN3, ACSL3, FGFR3, ABLIM3, NRCAM, PPARG, CCL5, STAT1, CFB, KIF11, OAS1, GRB2, DFFA, MDM2, SPRY2, NDUFS2, DCXR, SLC27A2, FECH, GBE1, APOA4, IFIT1, ACOX1, TGFBR3, IDI1

Column: 41598_2020_66556_MOESM11_ESM.xlsx-Supplementary_Table_10-NFKBIA
Caption: Supplementary Table 10
Genes (53): POLR2E, C1R, IL1R1, KIF23, LYPD3, SMURF2, FBN1, LIPE, HMBS, SOD1, CDC5L, ALDH3B2, IFIT3, HBEGF, ACADM, TFPI, CENPE, IL2RA, LRPAP1, NKX2-2, HK2, NOTCH1, NOS1, ZPBP, CYP1A2, EXOSC4, CLDN19, NFKBIB, ACSL1, ATOH1, RRP9, SET, TNNC1, HSD3B7, APH1A, IL12A, FDFT1, MMP14, TPI1, PIAS1, PFKL, CCNG1, MX1, CASP7, SDHA, RAB14, CCNB2, LYZL4, NRP1, PRSS23, MYB, FPR1, APOC4

Column: 41598_2020_66556_MOESM11_ESM.xlsx-Supplementary_Table_10-TNFAIP3
Caption: Supplementary Table 10
Genes (54): ALDH3B1, ECH1, ATP7A, PES1, CKS2, PCSK1, PKHD1, ART1, HSP90B1, PFKP, HSPA2, PGK1, GSTA3, COL1A1, CD3E, ANXA9, ALDOA, DPEP3, RBP4, PDE6B, HES1, DLL1, POLR2J, CA12, CCL20, KLHL40, STC1, SCG2, CFLAR, ACAN, CSF2RB, FAS, GYPB, UQCRC1, MAP2K6, COMMD3-BMI1, IFI44, SMURF1, ACOT8, TNNC2, CAMKK2, F10, DLG1, GCLC, CENPA, SNRPA1, HSD17B4, DHCR7, SERPINE1, ALS2, TNFRSF4, IFIT3, DGAT1, MMP16

Column: 41598_2020_66556_MOESM11_ESM.xlsx-Supplementary_Table_10-PTGS2
Caption: Supplementary Table 10
Genes (50): TJP1, RAN, ALAD, CCND1, AXIN2, ALDH1L2, SLC7A5, TOB1, ATP6V0A4, ABCC1, COPB1, ARF6, SIDT1, IGFBP4, CYP2J2, MYH3, TFB2M, ACOX1, BIRC3, SQLE, POLR2F, LPL, MMP14, SOCS3, FN1, NDUFA9, AMOT, XBP1, MAPK9, IL1A, APOA4, PDZK1, CAT, DCLRE1B, NKX6-1, IFI35, SOCS1, CD3D, ECI2, ERO1A, ENO2, BIRC5, PLG, ACE, AKR1D1, HSD11B1, ADAM2, NKX3-1, BMPR2, POLR2H

Column: 41598_2020_66556_MOESM11_ESM.xlsx-Supplementary_Table_10-CXCL1
Caption: Supplementary Table 10
Genes (51): CD28, COL17A1, UNC5C, RHD, ACTL7B, ETV4, GPX4, AKT1, ANXA9, PSEN2, POLR2C, MYL11, ACSL1, STAT3, DNMT1, CXCL8, GADD45A, ABCD2, LAMP2, ALAS1, FZD1, SERPING1, SYBU, CYP27A1, MAP2K5, NDUFS4, TNFRSF9, CDC20, SRSF2, COL6A3, ALDH2, EXOSC9, PGM1, CPT2, CTSC, C1R, VEGFA, IRF7, HMGCS1, TMPRSS2, SLC2A2, EHHADH, APOC3, TMEM207, SKIL, EXOSC5, ACHE, PMAIP1, NTF3, ALDOB, MYO9B

Column: 41598_2020_66556_MOESM11_ESM.xlsx-Supplementary_Table_10-IER3
Caption: Supplementary Table 10
Genes (53): ALDH3A2, TMEM207, DONSON, MPO, CELSR2, ADGRG1, GLRX, PLK1, TNNT3, HSPA5, CCL7, RSAD2, LYN, POLR2K, GYPA, GSTK1, VEGFA, APOC4, PSEN2, CD36, MYH9, PEX1, SCN10A, NDRG1, ADH1C, G3BP1, NDUFS1, ACSL3, SEC11A, TUBA4A, ACVRL1, MAPK1, IPO4, APPBP2, NSDHL, IFIT2, NECTIN1, NPY1R, CTSL, OSMR, PF4, SKI, SHROOM2, SERPINE1, ALDH6A1, CASP8, XBP1, PHLDA3, EGFR, FZD1, GAPDHS, AGGF1, MS4A3

Column: 41598_2020_66556_MOESM11_ESM.xlsx-Supplementary_Table_10-CD83
Caption: Supplementary Table 10
Genes (54): TJP3, NDUFA2, SRPX, PLCB4, RRAGD, IFI44L, ADAMTS18, ATOH1, ACVR1, SLC1A5, PDZK1, KRTAP29-1, TUBGCP3, CYP8B1, FZD7, HK2, ALDH1A2, IGF2R, SERPING1, DCX, GPAM, OAS2, TNNT2, CENPN, TAP1, GTF2H3, UGDH, COL1A2, NDUFAF4, ATF3, CCL22, MXI1, EED, C4BPB, HCLS1, PRDX1, MS4A3, HSD17B4, TTK, JUN, DUSP6, MIX23, SELENBP1, F5, TAS2R4, TUBA3C, LSS, IL2RG, PLCG1, CLDN9, STARD7, HEY1, THBD, NOTCH4

Column: 41598_2020_66556_MOESM11_ESM.xlsx-Supplementary_Table_10-CCL20
Caption: Supplementary Table 10
Genes (54): PGR, PRDX6, IL18, COL4A1, ASL, M6PR, ADAMTS2, FGFR1, MLYCD, TRIB3, CDH9, ADIPOR2, NRIP1, BCL2L11, CKAP5, PNPLA8, DTX1, GINS1, MDGA1, CXCL11, COMMD3-BMI1, CASQ2, PMEPA1, CDKN2B, MET, MVD, HK2, SPCS1, NPM1, ALDOC, IFITM1, TAP1, PKM, DTNB, C2, CPT2, CCNE1, KRTAP29-1, NOC4L, BLVRB, PRC1, GLI1, COPE, LDHC, CDH3, NDUFS8, BMPR1B, SCG5, MMP13, LEF1, IFNGR1, EXOSC1, POLR2D, ALDH1A3

Column: 41598_2020_66556_MOESM11_ESM.xlsx-Supplementary_Table_10-CXCL3
Caption: Supplementary Table 10
Genes (54): MYC, CRTAM, TYK2, CDX4, COL4A2, ERCC3, GPI, CCR7, NDC80, IRS1, IFI27, MLPH, ALDH3A2, ADCY7, F7, DLL1, TMEM8B, ACTC1, DDX25, NQO1, SFN, GYPE, EXOSC5, RET, PEX11A, GINS4, PPT1, GCLM, TNFRSF21, MAF, AXIN1, TFRC, HK2, EPHX1, F12, MCL1, CTNND1, LDLR, SDHB, CDH9, CYP4A11, NCOR2, PHYH, ETV5, BUB3, THY1, PHLDA1, HTR1D, RACGAP1, FOXA2, CLCA1, ACAA2, EIF2AK2, GSK3B

Column: 41598_2020_66556_MOESM11_ESM.xlsx-Supplementary_Table_10-MAFF
Caption: Supplementary Table 10
Genes (55): MYB, H2AZ1, CLCA1, EDN1, NNT, ADGRA2, MAP2K3, IFNG, HSPB8, THY1, IL2RB, IRF9, GYPC, FADS1, GRPEL1, IL13RA1, LDHA, DDIT3, SLIT1, CRH, DECR1, PREX1, PTPRM, GCK, IL1B, CTSS, SRM, NKD1, PRM2, MYOM1, CCND2, RSAD2, EIF3D, ETFB, AP3S1, VCAN, KIF11, AVP, ALAS1, CDX4, FZD5, ASNS, TXN, TM7SF2, DDB2, SERPINE1, ITGB2, RETSAT, ZMAT3, SLC27A5, ALDH3A1, CDH1, CFI, MAST3, MXI1

Column: 41598_2020_66556_MOESM11_ESM.xlsx-Supplementary_Table_10-NFKB2
Caption: Supplementary Table 10
Genes (54): MAML2, CRH, ARHGEF3, SLC2A1, SLC27A2, IGFBP3, LGMN, CTLA4, MX2, NUSAP1, LIMA1, DDB2, ICAM1, CD3G, POLR1C, COL5A2, CD40, SPTAN1, ZBTB10, XPO1, ATP5PO, SLC6A3, CYP7B1, AKT2, CDKN1A, EPB42, GSTM4, EGR3, CDK6, SOD2, WNT5B, BET1, MAFB, EXT1, JUNB, CLCA1, MYL4, PCSK9, ALDH16A1, ALDOC, ARFGAP1, ADGRB1, LIG1, TLR2, AKT3, TCP11, PA2G4, ECH1, ACOX1, OASL, CSH1, MMP2, TPBG, TMEM97

Column: 41598_2020_66556_MOESM11_ESM.xlsx-Supplementary_Table_10-TNFAIP2
Caption: Supplementary Table 10
Genes (55): CYP27A1, EPHB4, P4HA1, TMEM207, PRDX4, MAD2L1, EI24, SLC25A10, DIABLO, SMAD1, NFIL3, NUMA1, C3, CXCL9, TGFBI, CRH, PEX13, PLG, SLC4A1, IRF1, CUL1, HEY2, PIAS2, ADGRB2, ACADM, PPBP, XPC, WFS1, CSN1S1, GNL3, VCL, INS, EBP, MYBPH, RAC1, CLDN8, FEN1, CKS2, EGR3, ALDH7A1, ITGAV, FBL, ATP5MC3, CD86, KRT19, HMGCR, IFNGR2, CLCN3, SIPA1L1, EIF2AK2, NOTCH1, CRYAA, ECI1, IFRD1, CYP2C18

Column: 41598_2020_66556_MOESM11_ESM.xlsx-Supplementary_Table_10-HBEGF
Caption: Supplementary Table 10
Genes (55): EIF4A1, PEX14, CCKAR, ADORA2A, SPARC, ARL3, ADM, NRP2, SPTBN1, IL10, NDUFS7, ALDH5A1, JAG1, PAPOLB, CSH1, PDX1, SPCS3, KIF2C, PCNA, TEX28, PERP, PLOD2, IL6, ARRB2, F9, MYH7, CD83, PSENEN, RHCE, PTS, LRIG1, SELENOS, AP2S1, ELOVL5, NOLC1, G0S2, SCD, MCM2, SMAD6, OAS3, NR1D2, TGM1, SRPRB, CRYAA, BAX, DCBLD2, IFIT2, SHROOM2, PEX26, RIPK1, SERPINA5, HADH, IL10RB, GUSB, C1QA

Column: 41598_2020_66556_MOESM11_ESM.xlsx-Supplementary_Table_10-KLF6
Caption: Supplementary Table 10
Genes (55): KCNJ8, PFKFB1, PDLIM1, ATRN, DNAJB9, FABP1, CANX, LUM, AKT1S1, MCM4, CXCL10, SCP2, WDR43, TLE3, CYB5A, ALDH8A1, CSN1S1, GHRL, DDIT4, TUBA4A, UBE2N, BIK, IKZF2, PPP1R15A, CLTC, IL6, IDH1, CYLC1, KDM4B, PCDHB1, MAML1, KIF2C, ATP5F1A, PMVK, POLR2I, CTSO, GABRA3, AGXT, MYH8, ADRA2C, MKI67, P4HA2, WNT5A, NECTIN3, ABCC8, CSH1, RHAG, CASP1, OAZ3, IL1B, KRTAP29-1, TNFSF10, OLFM1, INSIG1, JUNB

Column: 41598_2020_66556_MOESM11_ESM.xlsx-Supplementary_Table_10-BIRC3
Caption: Supplementary Table 10
Genes (54): CYLC2, MVK, TLE1, LYN, IAPP, TMPRSS6, TAP1, IL10, TSPYL2, IRF9, ALDH1B1, ANXA2, PEX7, ENO1, NECTIN2, THRB, TLR2, TAL1, RABEPK, AP2M1, AEBP1, NGLY1, ACTR2, CUL1, IL1A, PSAT1, HSD3B7, APP, TXNRD2, ACOX2, SORBS1, KIF5B, CSN1S1, KAT2A, PGR, PHF7, NDUFV1, PGAM1, CSN3, FABP2, TGIF1, LAMC1, SUPT4H1, NPY1R, ACTN2, IL1R2, AURKB, BCL10, NAP1L1, ATF3, GZMA, CTSV, IRF8, MCM5

Column: 41598_2020_66556_MOESM11_ESM.xlsx-Supplementary_Table_10-PLAUR
Caption: Supplementary Table 10
Genes (54): LAMTOR5, SCNN1A, UBE2J1, MCM7, YPEL1, RER1, CXCL10, CROT, GNPAT, CLDN14, ADD3, WNT2, CDH9, TPX2, TNFRSF18, CSN3, ODF1, EPHX1, DGAT1, IL3RA, IL1R1, PRKAR2A, BIRC3, AFAP1L1, CORO1A, BAX, SRP9, HADH, GAS1, PYGB, MMP9, NFYA, LPL, ACADS, NOP16, GNAI1, JAG1, L1CAM, COX5B, ALDH1A1, TNNI1, CD4, FURIN, ADAM9, LOX, TTK, SP110, CYLC1, ADAD1, BID, CBX3, PFKP, POLD3, RHOBTB3

Column: 41598_2020_66556_MOESM11_ESM.xlsx-Supplementary_Table_10-ZFP36
Caption: Supplementary Table 10
Genes (53): COL3A1, PLG, SMAD3, DDX60, LCAT, HIBCH, ABCD2, TEX28, LCK, FASTKD4, CDX4, CYP11B1, TPD52L1, SMC4, WNT6, NEUROG3, PROZ, G6PD, ELK4, RYR2, ACRBP, DTX4, CRYAB, CDKN1A, FGF9, LAMC2, IFNAR1, SC5D, SPTB, YWHAB, XBP1, DHRS3, KIF1B, POLR3GL, AK4, CDKN1B, FLOT2, MELK, UCK1, AIFM3, CALR, CCT3, CALM3, UQCRH, PTPRC, APC, CYLC2, LDHA, SESN1, IFI44, CD69, ATF3, CYP39A1

Column: 41598_2020_66556_MOESM11_ESM.xlsx-Supplementary_Table_10-ICAM1
Caption: Supplementary Table 10
Genes (54): CEP250, CCN2, CYP2C19, NCK1, C1QBP, TNFRSF1A, HRAS, FAM162A, SLC35D1, SPP1, CETN1, KHSRP, FDXR, SAP30, UROD, SCP2, ABCC4, ABCA3, SLC25A17, FOXO1, FADS2, POLR3C, HMGCL, AREG, GADD45A, ECM1, CYLC1, BST2, UBE2L6, GDNF, MTHFD2, BUB1, SGCG, DDX18, PTCH1, AIRE, C1QC, NKX6-1, ELOVL2, FKBP1A, YBX2, MMP1, ATXN1, CYP11B2, CASP3, MMS22L, P4HA1, ARF1, MSRA, PLAUR, THY1, DCBLD2, ICAM1, NDUFA1

Column: 41598_2020_66556_MOESM11_ESM.xlsx-Supplementary_Table_10-JUN
Caption: Supplementary Table 10
Genes (53): ATP5F1C, USP18, OCRL, PEX2, DECR1, CYLC2, NAA38, U2AF1, NIP7, HBQ1, PIDD1, CYP7A1, AKT3, FADS2, CAP2, PPARD, PMM2, IQCF1, C2, PFKFB3, ELOVL5, INHBA, HMGCR, RET, IL17RB, ADAM19, GSS, PAFAH1B1, NRP1, CENPF, AJM1, RASGRP1, MAP3K7, DNAJC3, HRC, CAMK1D, CYP11B1, DDIT3, CCRL2, MBP, HSD17B11, CSNK2A2, CFB, AKAP7, GTF2B, NF1, TIMP1, MYD88, TAGLN, VASP, PDK1, XAF1, NCOR2

Column: 41598_2020_66556_MOESM11_ESM.xlsx-Supplementary_Table_10-EGR3
Caption: Supplementary Table 10
Genes (54): BMP1, RASA1, CYP2C19, ACAA1, BMPR1A, ITGB1, AMBN, POLR1D, CDKN2C, OLR1, WDR74, ALDH1A3, HLA-A, GCG, HSD17B7, TPBG, TFPI, SAT1, VEGFA, PSMB8, ICA1, KAT2A, SLC2A3, DKK4, AQP9, ATP8B1, COL7A1, NRIP1, RACGAP1, DCAF11, DPP4, TNNT1, TMBIM6, HACL1, NASP, CDKN1B, CGA, CDC42EP2, FMO3, PIKFYVE, PRDM2, FAM162A, EXOSC2, SRXN1, ACVR1B, ATP5F1B, SP110, AK5, VLDLR, UBE2L3, NAA11, CYP11B2, IDH1, DEFA4

Column: 41598_2020_66556_MOESM11_ESM.xlsx-Supplementary_Table_10-IL1B
Caption: Supplementary Table 10
Genes (53): TNF, CENPE, TBK1, ITGB2, NUDT21, TULP2, CDKN2A, ME1, TSPAN1, WARS1, ANXA13, SSBP1, EFNA5, FOS, TOGARAM1, HDAC2, NOP14, ALDH1A3, VWF, ERMAP, CGB3, OASL, EREG, CTNNB1, HEYL, BYSL, SDC1, CYP11B1, ASS1, HAO2, IFIH1, TFF1, IDH1, KIF3B, MON2, LFNG, BNIP3L, PDGFA, KLK1, NCBP2, CSF3R, PIPOX, DEFA6, TARP, COX7B, DPP4, DES, ETS2, HIPK2, LOXL2, ZYX, NQO1, TALDO1

Column: 41598_2020_66556_MOESM11_ESM.xlsx-Supplementary_Table_10-BCL2A1
Caption: Supplementary Table 10
Genes (54): MYOZ1, KLKB1, SCD, TAP1, HIPK2, SDC2, COL6A2, PSMB8, MGLL, SKP1, C3AR1, AEN, CYP11B2, SREBF2, TFF3, OXSR1, GSN, KIF23, ACTN4, DNTT, SERPINA10, PTK2, ITGB3, PAX4, ADAD1, HLA-DQA1, ATF6, EGLN3, SRSF1, MAPT, NUP205, FGA, DKK1, TST, CHRNA2, SDHD, PEX6, CCDC88A, ACTR3, ARFGEF2, HSD17B11, ALOX12, TPI1, HSPD1, SLC34A3, AKR1C3, BATF3, EIF2AK1, BST2, AZGP1, ADAM8, RTN1, NELFE, DEFA3

Column: 41598_2020_66556_MOESM11_ESM.xlsx-Supplementary_Table_10-PPP1R15A
Caption: Supplementary Table 10
Genes (52): MLYCD, E2F1, TCF7, PPM1D, ALOX12B, FKBP4, GNA15, PLK4, ITGAV, CRAT, ABHD2, RYR1, SYT13, TCP1, CYCS, SLC22A1, HYOU1, DRD3, RBX1, ORC6, MCCC1, ERO1A, LGALS3BP, GTF2F1, P4HA1, KIF15, UBE2C, SMAD3, SLCO2A1, SYCP1, APP, BHLHE40, SLPI, DEFA4, GLRX2, SOD1, REG1A, PC, KLF10, F11, PCYT2, TNFSF10, CRMP1, CD59, CLDN4, SCNN1A, TMED2, E2F5, CHRNB3, CPOX, CD1D, IFI44L

Column: 41598_2020_66556_MOESM11_ESM.xlsx-Supplementary_Table_10-ZC3H12A
Caption: Supplementary Table 10
Genes (53): RRP9, CSRP3, SCGN, MYH9, PCNA, ABAT, ERCC5, GSTM3, ACTR2, BIRC5, GNPAT, MYD88, DEFA5, ADAR, PTGER2, THBS2, ALOX15, DEFA6, BMP2, WNT1, THBD, ACSS2, GSTO1, IFITM3, KDM3A, CADM3, PGM1, TCF7L2, RAB27A, B4GALT7, MCM2, CASP6, CALCB, PCBD1, MPP1, DDX4, CD80, CMKLR1, FOXO3, PRKG2, MCM6, SLC27A2, SLC7A1, CXCL1, HMOX2, SAT1, PGLYRP1, NDUFA6, H1-8, PEX11B, NOP2, NAPG, CR2

Column: 41598_2020_66556_MOESM11_ESM.xlsx-Supplementary_Table_10-SOD2
Caption: Supplementary Table 10
Genes (54): DRD3, LIG1, CNTROB, FBP2, MMP15, TMX1, FGF6, RETSAT, CCNG2, COL16A1, ADAM12, HSD3B1, VEGFA, ANK1, HNF1A, MLF1, A2M, PPAN, PLK4, FURIN, FLNB, SEMA3B, NOP56, ARRB1, PTGER4, DENND5A, HSPB1, FES, LONP2, MMP11, CCND3, REEP5, BTG1, IDH1, CLCA1, EIF3B, DDX60, DEFA6, NUMB, GCNT1, GLRX5, FGGY, ITGA3, ARG1, SQSTM1, HLA-DRA, ENG, ITPR2, DBI, ATF3, VAV2, MCM3, NDUFAB1, ISG20

Column: 41598_2020_66556_MOESM11_ESM.xlsx-Supplementary_Table_10-NR4A2
Caption: Supplementary Table 10
Genes (53): MMP11, PSMD14, XBP1, TXNIP, ADH4, TSPAN5, NOP56, NNMT, ADAM17, DHCR24, CDO1, COX8A, SLC2A1, ITIH5, PAM, BCL2L13, MMP10, PFKP, PTTG1, SLC25A4, LGALS3BP, SPRR3, IGFBP3, S100A4, THY1, ATP2A1, FSHB, STXBP1, TEKT2, GPER1, NF2, LIF, DNTT, NF1, S100A10, ANKRD63, SLC2A4, CXXC1, LFNG, ABCA2, CSF2RA, APC, FASLG, RUNX1, LDHA, SQSTM1, ERCC1, GBP2, CELSR1, CPN1, LAP3, POLE, IDH1

Column: 41598_2020_66556_MOESM11_ESM.xlsx-Supplementary_Table_10-IL1A
Caption: Supplementary Table 10
Genes (53): TSC1, IL15RA, TPM1, OSBP2, PPM1A, FIS1, ERCC4, F8, IGFBP1, NDUFB4, HAO1, SLC25A10, B4GALT1, PRKCA, CHGA, DVL2, CELSR2, RND3, RPS6KA1, G6PC1, CRH, APLN, SLC19A2, FGF6, SPR, ACO2, TLR1, FMO1, MSX1, IL2RB, CDK1, SPATA6, SORD, PRIM2, SCAMP1, LLGL2, CNTFR, GBP4, SNRPA, SPOCK2, GYS1, IL15, CHPF, IRF1, PHTF2, RCL1, SUCLG1, TMEM158, ATP6V1B1, GBE1, CKM, ETHE1, EGR3

Column: 41598_2020_66556_MOESM11_ESM.xlsx-Supplementary_Table_10-RELB
Caption: Supplementary Table 10
Genes (54): PWP1, FGF6, LGMN, ECH1, IER3, NPM1, PLSCR1, SH3GL2, IRF9, CDKN2B, DTX2, CRYAA, PGK2, RTN4RL1, CDH2, XIAP, GADD45B, TNFAIP3, AGR2, HLA-G, AQP5, NAMPT, F10, PEX16, SVIL, VNN1, NEXN, IRF8, ME1, RAB31, KIF4A, SERPINH1, RAD51AP1, CDC27, ACHE, ANK1, GPX3, EDN1, VDR, PLPP3, STK39, PPARD, CNOT4, GAPDH, ATP5MC1, FSHB, POLD4, VTN, PTPN11, ALDH9A1, B3GAT3, GABRA4, CD44, PEX6

Column: 41598_2020_66556_MOESM11_ESM.xlsx-Supplementary_Table_10-TRAF1
Caption: Supplementary Table 10
Genes (53): ABCB4, NFE2, RFC2, NCOA6, CBS, KRT19, CDH6, CYC1, HPN, APEX1, CHST12, EHHADH, FAS, MYOM2, ABCD1, TP53, PDGFC, NUPR1, MAPKAP1, SCAF4, DCP2, POR, PRDM1, PML, HSPA2, CRYBA2, RAB2A, MMP2, GABRA6, MYBL1, ESPL1, PSMB9, UPK3B, HLA-DMB, NELFB, BHLHE40, G6PC1, TIMP1, ARX, SHOX2, CNTRL, OPRK1, ST3GAL6, NRP1, CDH1, CTSB, NR3C1, NCSTN, ISY1-RAB43, TPD52, PCSK2, AIMP2, PHYH

Column: 41598_2020_66556_MOESM11_ESM.xlsx-Supplementary_Table_10-BTG2
Caption: Supplementary Table 10
Genes (54): CTSB, RFC2, COL11A1, TUBGCP5, PLCB1, HERC6, GUSB, CCN5, APOH, NCOA3, RPA2, HS2ST1, ID1, SULF2, MREG, FBXW11, GABRA4, INSM1, CRYGA, SOD1, NDRG2, TXNL4A, ASCL2, FSHB, HDAC5, PSMG1, PIM3, MAD2L1, YTHDC1, NOTCH1, OLFM1, ANGPTL4, ACRV1, HAX1, IDI1, MYL6B, PML, AHSP, SERPINA1, ALDH9A1, GC, IL7, CDKN2D, IL18, GALNT3, ACSL1, ITGB8, RRP12, ADAM15, CDK5R1, GAMT, PDIA6, COG2, NDUFB6

Column: 41598_2020_66556_MOESM11_ESM.xlsx-Supplementary_Table_10-DUSP1
Caption: Supplementary Table 10
Genes (52): BAK1, VLDLR, BLVRB, UPB1, ASIC1, ATP5F1E, SPTA1, ATP6V0D1, JUN, YWHAG, HNRNPR, IFIH1, CD79B, FASN, VAMP3, RAF1, CCND2, EEIG1, PSPH, MBL2, PTAFR, IL4, HADHB, MPI, TPM2, PPARG, CTSO, PPRC1, ABCB1, B2M, SAMD9, SST, KIF4A, NEK2, GCG, PRODH, RRAD, THBS1, CLPB, MGST1, IGFBP2, IGFBP6, LEFTY2, PRG2, ETS1, MLYCD, ELL, RPA3, PTK2, ADAM10, CSH1, GABRA6

Column: 41598_2020_66556_MOESM11_ESM.xlsx-Supplementary_Table_10-MAP3K8
Caption: Supplementary Table 10
Genes (52): ASIC2, LGALS3, COX5A, MAP2K3, CMPK2, MAP7, TCOF1, HADH, ECH1, GCG, MMP9, UBE2L6, JAG2, CD40LG, BRCA1, NAMPT, ISOC1, GNPDA1, KIF22, SERPINE1, ERGIC3, CAMK4, TAF10, OPHN1, FAP, DCXR, PRF1, PSMB2, ABCG8, EBI3, RYR1, SUV39H1, TNF, FLNB, CRISP2, F13B, ADM, LYN, NDUFAB1, PREB, CDKN1C, MSMB, FRAT1, OPN1MW, ELP4, AHR, ADGRL2, CSN1S1, ABCC1, ECHS1, MYL2, MAPRE1

Column: 41598_2020_66556_MOESM11_ESM.xlsx-Supplementary_Table_10-ETS2
Caption: Supplementary Table 10
Genes (52): BGN, HMMR, DOP1A, ASIC4, TRIM33, TMPO, TIMP1, PTGES, AQP9, IFI27, OPN1MW, WNT7A, GPD2, DLG1, CD247, GATA3, RRM2B, SRPRB, TNFRSF1B, ATF5, CTAG1B, CSNK1E, STC2, FTL, LOX, PDCD4, ACADS, AKR1A1, HPRT1, ZC2HC1C, MCM5, PLAUR, GDF2, YWHAH, INHBE, CLTB, NINJ1, DNAJB9, LUM, UQCRC2, SEC31A, CDKN1A, IFITM3, RPTOR, CKMT2, BNIP3L, LDB1, GPR19, DAP, CBLB, FGD6, LAMB3

Column: 41598_2020_66556_MOESM11_ESM.xlsx-Supplementary_Table_10-F3
Caption: Supplementary Table 10
Genes (53): PDP1, ATOX1, BHLHE40, EPHX2, DPYSL2, SUPT5H, CCND1, CLDN11, RETREG1, GCK, CA2, AFAP1L2, CTSV, RAB31, GHSR, PDK4, TEX28, IGFBP3, BRCA2, RTP4, GOSR2, BCL2L11, CALCR, CFL1, PPFIA4, NDRG1, ATP2B2, CXCL6, AKAP4, ATP2B4, CRLF2, RBPJ, KPNA2, SERPINH1, GML, ADAR, HK2, COX6A1, NFKB1, MCM6, FOS, UBE2T, GDF2, VAMP4, IL2, FKBP5, ANXA5, ADIG, SLC22A4, ISOC1, SLC29A3, BIN1, PAK3

Column: 41598_2020_66556_MOESM11_ESM.xlsx-Supplementary_Table_10-SDC4
Caption: Supplementary Table 10
Genes (51): GML, ATP2B3, FZD8, C4BPB, CCNA1, AHCY, GNAT2, PLK1, FSTL1, EDN2, WDR90, STK25, INHBA, CDK4, IGFBP4, CLIC2, HSPA9, CDH4, TP53INP1, NIPBL, MYH1, HLA-DMA, TNFRSF1B, SIAH2, IL2RG, LHX2, BTG3, ABCD1, GH2, TJP1, CBX3, STAT2, SPP1, NR1H4, B3GAT1, NME1, MMP8, CDKN3, ECHS1, HERC3, VPS4B, BCL2L1, CYLC1, LY6E, ATP5F1D, PPFIA4, S100A10, HSD17B10, RPA3, G6PC2, SERP1

Column: 41598_2020_66556_MOESM11_ESM.xlsx-Supplementary_Table_10-EGR1
Caption: Supplementary Table 10
Genes (51): GML, TRAF2, SNAPC5, MAFF, NFYB, CDK1, PEX14, GPR32, RASA1, PLK1, GPRC5C, HMGCL, QDPR, TRAK2, NAPA, EGLN2, A2M, F2R, DNAJC12, POSTN, ALDH1A1, CD14, COMT, PGM3, PLEK, IRS1, CCT6B, HSPA5, ETV1, GPR6, CDC25A, CHKA, ATP8A2, SLC20A1, PEX19, GABARAPL1, STAT2, OSM, COX6C, FBXW7, CHPF2, TP53, SAMD9L, ZNF185, ENO3, CD160, PKLR, SNRPD1, STAT1, CYLC2, NFKBIA

Column: 41598_2020_66556_MOESM11_ESM.xlsx-Supplementary_Table_10-IL6
Caption: Supplementary Table 10
Genes (51): GNGT1, ATP5PF, IRF4, MYC, NHP2, ACSL5, TNFSF10, G6PD, C5, SKP2, MSX1, H2AX, AOX1, GPR42, PTPN1, LY6E, GP9, GSTM2, ERCC2, SORBS3, SATB1, ACADVL, LIF, ADIPOR2, SLC19A2, DDIT4, PHB1, GCLC, EGLN3, CDK9, ADAD1, TIAM1, PLK3, B3GALT5, FLII, LMO2, MCM3, MMP10, NEK2, CS, GPR32, CLEC4A, HOMER2, GNAS, PACRG, NPC1, GPR6, EEF1B2, CXCL9, THY1, SSRP1

Column: 41598_2020_66556_MOESM11_ESM.xlsx-Supplementary_Table_10-TNF
Caption: Supplementary Table 10
Genes (51): GYPA, ALDH9A1, SRP14, HSD17B11, HSPD1, ZC2HC1C, ELL2, CYP2B6, MASP2, BARX1, IFITM2, WASF1, MDH2, CCND2, SLC2A3, HSD17B4, UBE2N, RASA2, SLC1A4, PTPN2, CFB, KEL, SRGN, GPR32, TSPAN13, HEY2, SLC22A12, MCM4, NDUFB3, RFC3, ACAT2, TOP2A, CDC25B, GSG1, SPP1, SBNO2, TNFSF15, TIAM1, CLDN8, ECH1, PLAUR, FXYD1, H2AX, BNIP3L, XPC, DCTN1, STX7, LGMN, ID3, GPR33, IL10RA

Column: 41598_2020_66556_MOESM11_ESM.xlsx-Supplementary_Table_10-KDM6B
Caption: Supplementary Table 10
Genes (49): INHBA, SPMAP2, FZD2, CXCL12, DHCR24, TNC, JUNB, HEY1, FHL2, CAD, BATF3, MCM6, ADCY2, TOP2A, EVL, RPA2, PNP, NOG, IDH3B, AMACR, HELZ2, CHST6, NTNG1, FGG, SEC22B, UAP1, EDAR, PLA2G4A, AK1, BMPR2, SLC25A1, TSPAN7, C3, IFNGR2, CYP2C19, IL1B, AVPR1A, IGFBP3, GUCY2F, NR4A1, SLC7A5, CDK4, PLK4, CASP4, RANBP10, DDAH2, TPM3, GSC2, CA4

Column: 41598_2020_66556_MOESM11_ESM.xlsx-Supplementary_Table_10-NFKB1
Caption: Supplementary Table 10
Genes (48): RPL18, SEC24D, RAB31, CDKN1B, HDAC11, OGDH, SCUBE1, ADGRE1, HSPA4L, TRIM21, TFPI2, BCL2, BIRC5, ADH1C, SSR1, PGLS, ACADL, CXCL11, ELOVL5, VPS45, DMD, CDC6, XBP1, CSF1, F2, CYP46A1, C8A, NFIL3, ELOA, TRIO, MAP3K8, DUSP2, PLSCR1, ITGBL1, PTPA, TRIM10, TLR3, GLS, KCNMB1, ARID4B, TNFRSF12A, BMPR1A, HBG1, CYP11B1, CLDN15, TRIAP1, HGFAC, BCAN

Column: 41598_2020_66556_MOESM11_ESM.xlsx-Supplementary_Table_10-LIF
Caption: Supplementary Table 10
Genes (48): CX3CL1, HBG1, THBS3, CYP11B2, CLU, ADH7, EDEM1, IL12B, ZAP70, USP18, TRIM21, TAF12, TENT5C, CASP4, HOXD12, VAV3, PMAIP1, NDUFB8, PEX13, F11, PGK1, MYBBP1A, PGAM2, PKP3, NID2, CST8, IL18R1, SLA, STX16, EMP1, RHOB, BAK1, PLAU, LMAN1, ARHGEF11, IGFBP3, LSP1, CCNB2, BEX1, CDC34, LPAR1, CREBBP, TOB1, FOS, IFNGR2, TSPO2, NUDT19, CCNF

Column: 41598_2020_66556_MOESM11_ESM.xlsx-Supplementary_Table_10-PTX3
Caption: Supplementary Table 10
Genes (47): CHST1, STAG3, GRPEL1, PTGS2, FGF6, KATNB1, CROCC, CCND2, NELFCD, ADAM9, CHRNB1, CYP26B1, ERRFI1, MYC, EDC4, UROS, ITGB5, NDUFA6, MMP14, TNF, PARP14, DDX39A, RBPJ, RHOB, HTN1, IDH1, CD74, DDX18, CSF1, CDADC1, STX4, NECTIN4, ID2, BHLHA9, TMEM174, MCM5, RRM2, PMEPA1, PTS, PRKCA, AREG, SURF1, PRDX5, DCC, YKT6, CYP26A1, UTP20

Column: 41598_2020_66556_MOESM11_ESM.xlsx-Supplementary_Table_10-FOSL1
Caption: Supplementary Table 10
Genes (48): INPP4B, COX6B1, HSPA1L, RPS2, CTSC, TRIB3, PF4, JAM3, SPEG, HSPE1, STK25, ECSIT, S100A1, MAOA, LMNB1, GPC1, APAF1, FKBP5, EIF2AK3, PRMT3, MGMT, PPP1CA, HMGB2, HTN3, HK1, PEX11A, HHEX, CD40, KIF5C, MCCC2, PRC1, SNX2, OVOL2, EPSTI1, TAF13, DCX, XK, BHLHE23, CXCL6, TRIM26, HTN1, MMP3, KRT4, CRAT, HOXD12, CTPS1, GPX3, GSN

Column: 41598_2020_66556_MOESM11_ESM.xlsx-Supplementary_Table_10-NR4A1
Caption: Supplementary Table 10
Genes (48): CAPN2, C1S, FHL1, PDGFA, ACLY, FARSA, BIK, GLRX, TRAF2, SLC25A23, CDH11, TNFRSF9, GSTM3, VIM, SPTBN1, PRKCE, TRIB2, IDE, IFNA5, PARP12, ANLN, TSKU, NDUFB5, ETFBKMT, CXCL13, HAO2, SIAH2, HTR5A, DEFA4, CXCL16, ARFGEF1, MTHFD2, CITED2, PDGFRB, SNCA, HTN1, RALB, TAF6, SERPINA6, LDHA, BUB1B, E2F3, RRP12, GBE1, GFUS, USP15, HSD17B6, PDAP1

Column: 41598_2020_66556_MOESM11_ESM.xlsx-Supplementary_Table_10-JAG1
Caption: Supplementary Table 10
Genes (46): ARF1, GNMT, BMP2, RUVBL2, RFC3, CDK5RAP2, NMI, SELENOP, TNFRSF12A, CAPG, DNAJB8, TSPO, ITGB4, MAP3K6, PLAT, DEFA5, RXRA, RIGI, LYN, B2M, SLC7A11, SLC23A2, LTBR, ALG1, KIF15, EPHX2, NDRG1, WWTR1, SDCCAG8, COXFA4, CAVIN2, IFNA6, ADCY9, ISG20, LOXL1, CR1, SRPRA, HSD17B7, MARK3, CLTA, ABCB1, TAF9, IFNA1, ACTN3, NDUFS2, INSL5

Column: 41598_2020_66556_MOESM11_ESM.xlsx-Supplementary_Table_10-CCL4
Caption: Supplementary Table 10
Genes (47): LAS1L, NDRG1, TMPRSS3, BSG, NDUFB1, ST3GAL4, UBAC1, SSR1, BCL3, MKNK1, GALK1, PRNP, GTF2A2, GFPT1, ACTG1, SCARB1, RNPS1, GP1BA, PEX5, DUSP6, EZH2, SMC3, IL13RA2, RALGDS, PCP4, RNF31, DEFA6, BCAR3, MCEE, IL15, TCAP, BLVRB, PRDX5, FN1, FBLN5, FAS, LTBP1, RASGRP1, IFNA5, NOLC1, IFNA8, CHEK1, CCND2, BMP6, ACVR2A, CLN5, RASA1

Column: 41598_2020_66556_MOESM11_ESM.xlsx-Supplementary_Table_10-GCH1
Caption: Supplementary Table 10
Genes (46): CTSH, DNTT, IFNA13, SERPINB2, XIAP, UBE2S, PXMP2, HACL1, IL17RA, ERN1, SERPINB5, IFNA8, LDLR, HLA-C, COL12A1, MUC1, CAMK4, BCL10, CA1, EIF2S1, MYLK, PRPS1, CFHR2, VPS37D, LTB, BRSK2, GLA, PEMT, WSB1, M6PR, JAG1, COX4I1, TUBGCP2, THBS1, CHEK1, ACAT2, NLRC5, IPCEF1, KRT19, SELENOW, CDK1, PUS1, PENK, SERPINA3, IFNA6, AKT2

Column: 41598_2020_66556_MOESM11_ESM.xlsx-Supplementary_Table_10-CCL2
Caption: Supplementary Table 10
Genes (47): CASP1, CXCL10, AUH, BBOX1, DGKA, GPD2, COX7C, NSD2, DRD3, ELN, IFNA21, TIMP1, ITGAV, PYGM, PTEN, IRF4, MYL3, SGMS1, RANBP1, IFNA13, FNTA, IFNGR1, GOT1, ALDH1A2, IFNA8, FKBP14, MAOA, SQSTM1, NME1, LPIN1, CA2, ABCG4, SMC4, OLR1, WFS1, NR1I2, IRF1, RBPMS, BSN, TMEM8B, NMI, CHCHD10, ESPL1, KAZN, LGMN, BDKRB1, HSPE1

Column: 41598_2020_66556_MOESM11_ESM.xlsx-Supplementary_Table_10-RCAN1
Caption: Supplementary Table 10
Genes (46): LAMA3, CTNNB1, STC1, CCR5, IL9R, PYGM, MCM5, FADS2, ZC3H14, AK2, USO1, RNMT, RXRB, TSPO, CYFIP2, BSG, IFNA21, MYH7, MKI67, ARHGDIA, NR0B2, HPGD, PDK1, TRIM14, KYNU, CST7, IFNA13, SPARC, HMGB3, HDAC1, C1QL1, SLC29A2, MDH1, FBXO6, B4GALT1, CDH11, MAPT, MAP1S, IDO1, SLC27A2, UQCRFS1, CFH, ZBTB17, F13B, CACNA1A, HRH1

Column: 41598_2020_66556_MOESM11_ESM.xlsx-Supplementary_Table_10-DUSP2
Caption: Supplementary Table 10
Genes (46): LDB3, TFRC, IRF1, WLS, FH, PDLIM3, IFNA21, COMP, F3, ZNF292, RSU1, DCTPP1, UBE2D3, ARHGAP27, DBF4, DHPS, PSMB10, ERCC2, PSMC2, IARS1, TSG101, FKBP4, MAK, SDHC, FN1, ALDH1A3, C1QL2, BRDT, APOE, STAM2, RGN, IL3, GRK2, CDC20, RGS4, COIL, KLF4, GPX8, CD40LG, TDRD7, SLC35A3, CNBP, FOXO3, WIPI1, ALDH9A1, FABP7

Column: 41598_2020_66556_MOESM11_ESM.xlsx-Supplementary_Table_10-EHD1
Caption: Supplementary Table 10
Genes (45): ATP6V1F, BTG1, BST2, DOCK4, ICAM1, APOA1, TACC3, CD36, PHKG2, CXCL12, COL5A2, LTBP2, POLE4, HSPB1, IP6K2, PPIF, HLA-DOA, YIF1A, DNM1L, DHX58, MSH2, PRDX1, C8B, IL2, GALK1, C1QL4, TNFRSF12A, KLF1, RBBP8, PNRC1, UQCR10, COX6A2, SPDEF, SERPINE1, SUPV3L1, SPOCK1, FGF17, IL9, CXCL11, PTGFR, TLR7, UBE2E1, AMMECR1, PLK1, HMGCS2

Column: 41598_2020_66556_MOESM11_ESM.xlsx-Supplementary_Table_10-IER2
Caption: Supplementary Table 10
Genes (45): CA2, FGB, SATB1, MYC, CLDN18, MCM2, PTPN21, DHRS3, DDIT3, IKZF4, ALAD, TANK, BMP1, ADA, GJB3, TMPRSS3, C1QTNF4, GLMN, CDC27, SAC3D1, IL3, ITGB7, OPTN, KIF2C, RHOA, FABP3, PARP9, PTGIR, GSR, SORD, KCNN1, ADD1, LMAN1, CDKN1C, EGFR, STAT2, CCL2, LAMP2, SERP1, PLIN2, COX7A2, VPS37B, IL17A, ANTXR2, SLC6A12

Column: 41598_2020_66556_MOESM11_ESM.xlsx-Supplementary_Table_10-REL
Caption: Supplementary Table 10
Genes (44): RPL39L, HMOX1, INS, AP3S1, SUCLG1, GSTK1, IMP4, NT5C3A, RARA, FGF4, CSRP2, MAL2, MYL7, YIPF6, IL32, TNFSF9, TIMP2, GTF2F1, GPD1, GUCY1A1, IL6, IL9, PRKAR2B, DKC1, C9, PRLR, TRIB3, CD55, INCENP, PNPT1, DLGAP5, GCH1, GBP4, HLA-F, KAT2B, CIMIP2C, SAMHD1, KRT8, IRAK4, DIO1, ANGPTL4, PSMB9, SELENOP, CDKN2C

Column: 41598_2020_66556_MOESM11_ESM.xlsx-Supplementary_Table_10-CFLAR
Caption: Supplementary Table 10
Genes (44): RFC4, CITED2, ARHGAP5, LAMA3, CREG1, ABCG4, FGF6, APOBEC3G, CD9, IL17A, VLDLR, AURKB, DHRS7, BTG2, RGS16, CALCRL, EIF4EBP1, CDKN1B, SLC2A5, IFI44L, SLC25A4, LEPR, ITGB5, CABP7, SNAPC4, KCNA10, HLA-E, GJA1, CSF2, ACO2, NDUFS6, ARFIP1, TIAM1, NARF, TRIM25, SLC1A4, GRWD1, NFIL3, HERC6, PROS1, TSC1, IL17RB, KLK8, LIFR
